Gene lists read by software from the paper's tables and supplementary files (Rummagene). Names were converted to human gene symbols, whatever the organism studied; row order is not kept.

Genes (7): GAPDH, IRF1, IRF3, IRF7, IRF9, STAT1, STAT2
Column: 12964_2025_2284_MOESM11_ESM.pdf-0-Unnamed_0

Paper: PMC12164077
